Paper: PMC9709074
Source: Rummagene, which extracts columns of genes from supplementary tables. Genes are given as human symbols even where the study used another organism, and not in the table's order.

Column: 41419_2022_5448_MOESM5_ESM.xlsx-Figure4-Unnamed_1
Genes (21): ATF4 BAP1 CCNB1 CCNB2 CCND3 CDK6 CHEK1 FTH1 FTL GPX4 GTSE1 NCOA4 PERP PNO1 RRM2 SFN SLC39A14 SLC7A11 TF TFRC THBS1
